Paper: PMC9621430
Source: Rummagene, which extracts columns of genes from supplementary tables. Genes are given as human symbols even where the study used another organism, and not in the table's order.

Column: pone.0276942.s004.xlsx-alpha-Gene
Caption: types when running an ORA on the DEGs reported by Muraro et al. [6], (**S2 File**)  The differential gene expression of alpha-, beta-, delta-, pp- and epsilon- cells reported by Muraro et al. [6], as well as the results of the overrepresentation analysis.To make sure that the enriched gene sets in islets from subjects with T1D, which were mostly related to vasculature and angiogenesis, were not derived solely from the loss of beta cells, an ORA using g:Profiler was done on a previously published data set as a reference [6]. DEGs of the different islet cell types reported by Muraro et al. did not show a link to gene sets related to vasculature and angiogenesis.(XLSX)  Click here for additional data file
Genes (551): A1CF, ABHD15, ABHD16A, ABI2, ABLIM1, ACLY, ACVR1C, ADA2, ADCY1, ADCY2, ADGRG2, AGT, AHI1, AIG1, AK2, ALDH1A1, ALPK3, ANAPC11, ANKH, ANXA6, ANXA7, AP1S2, AP3B2, APH1B, APLP1, APOH, APOL4, ARFGEF3, ARHGAP1, ARL3, ARNT2, ARRDC4, ARX, ASPH, ATP2B1, ATP5MF, ATP5MG, ATP6AP1, ATP6AP2, ATP9A, ATRAID, ATXN2, BACE1, BCAR3, BCKDHB, BEX1, BEX2, BEX3, BEX5, BIVM, BOLA3, BTG2, BUD23, C12orf75, C1orf122, C21orf58, C2CD4A, C2CD4B, CACNA1A, CACNA2D2, CADPS, CALCOCO2, CALM1, CAMK2B, CAMK2G, CAPZB, CBX6, CCDC86, CD164, CD200, CD36, CD46, CD63, CD82, CD99L2, CDC42EP3, CEACAM19, CEP126, CERCAM, CERK, CERS6, CFC1, CHGA, CHGB, CHKA, CHST9, CITED2, CKB, CKMT1A, CKMT1B, CLU, CMIP, CNIH2, CNIH3, CNKSR3, CNNM1, CNPY2, CNTN1, CNTN4, COA3, COL9A2, COPE, COPZ1, COTL1, COX17, COX7A2, COX8A, CPE, CPLX2, CPNE3, CPNE8, CRELD1, CRH, CRMP1, CRTAC1, CRYBA2, CSGALNACT1, CSRNP3, CST3, CSTF3, CTNND2, CUTA, CYSTM1, DACH1, DAPK2, DEPP1, DNAJA4, DNAJC12, DNER, DNPH1, DPP4, DPP6, DYNLRB1, DZIP3, ECH1, EDIL3, ELAPOR1, ELL2, EMB, EMC10, ENAM, ENPP1, ENPP2, EPB41L3, EPHX2, ESYT1, F10, FABP5, FADS1, FAM110B, FAM167A, FAM47E, FAP, FBXL16, FBXW7, FEV, FGF12, FKBP2, FLNB, FNDC3A, FSTL5, FXYD3, FXYD6, FYB2, G6PC2, G6PC3, GADD45G, GC, GCG, GCH1, GCNT1, GDA, GDI1, GFOD2, GGA2, GK5, GLS, GNAI1, GNAS, GNAZ, GNE, GNG2, GNG4, GPAA1, GPC6, GPR137B, GPX3, GRAMD4, GRIA3, GRK3, GRM4, GRSF1, GSTA4, H1-10, H1-2, H2BC21, HECTD4, HERC5, HIGD1A, HIPK2, HLA-A, HMGB3, HMGN2, HMGN3, HMGN5, HPS1, HS6ST3, HSD17B12, HSD17B14, IDI1, IDS, IFI27L2, IFI6, IFIH1, IL6R, INA, IRF6, IRX1, IRX2, ISL1, ITFG1, ITM2B, ITPK1, ITPR1, IVNS1ABP, JADE1, KCNA5, KCNIP1, KCNJ3, KCNJ6, KCNK16, KCNK17, KCNK3, KCNMA1, KCNMB2, KCTD12, KDELR1, KIAA0319, KIF12, KLHL3, KLHL41, LBH, LCLAT1, LDB2, LDLRAP1, LGI2, LIMCH1, LOXL4, LRATD1, LRP11, LRPAP1, LRRTM2, LSAMP, LUC7L3, MAB21L3, MAFB, MAGED1, MAGED2, MAGI2, MAMLD1, MAN1A1, MANEAL, MAP7D3, MBD4, MBOAT2, MIA2, MIMS2, MLLT11, MMRN1, MOB1B, MPC2, MRC1, MTMR7, MTSS2, MUC13, MYEF2, MYH10, MYL6, MYO10, NAA20, NAA38, NAV1, NAXE, NDUFA1, NDUFA7, NDUFAF3, NDUFAF8, NDUFB11, NDUFB2, NDUFB8, NDUFC1, NENF, NEURL1, NEUROD1, NFASC, NIPSNAP3A, NLGN2, NME4, NOL4, NOMO1, NOVA1, NPDC1, NPNT, NPTN, NPTXR, NR4A2, NRCAM, NRXN1, NSG2, NT5C3A, NUCB1, NUCB2, OAZ1, OCRL, OGT, OSBPL6, P4HA2, P4HTM, PAK3, PALLD, PAM, PAPPA2, PAPSS2, PARM1, PAX6, PCBD1, PCDH17, PCDHB4, PCNX1, PCSK1N, PCSK2, PDE3B, PDE4D, PDK3, PDK4, PDZK1, PEG10, PEMT, PFN2, PGAP1, PGR, PHTF2, PIGT, PITRM1, PKD2, PKM, PLCE1, PLIN3, PLK2, PLP2, PLPP5, PLPPR4, PNMA2, POPDC3, PPM1K, PPP1R1A, PPP1R3B, PPP2R2B, PPP3CB, PRAF2, PRKAR1A, PRKCE, PRLR, PROX1, PRPS1, PSEN2, PTGER3, PTGER4, PTP4A3, PTPRD, PTPRN, PTPRN2, PTPRT, PTS, PVR, PYROXD2, QDPR, QPCT, QSOX2, RAB11A, RAB26, RAB27A, RAB29, RAB3B, RAB3C, RAB3GAP2, RADX, RAP1GAP2, RASSF5, RCAN2, REC8, REEP4, RFX6, RGS17, RGS4, RGS9, RHBDD2, RIMBP2, RIMS2, RIN2, RNASE4, ROMO1, RPS6KA3, RSAD2, RTL5, RTN1, RUNDC3A, SCAMP1, SCG2, SCG3, SCG5, SCGB2A1, SCN3B, SDC2, SDF2L1, SDK1, SEC14L1, SELENBP1, SELENOI, SERF2, SERPINE2, SERPINI1, SESN2, SESN3, SEZ6L, SEZ6L2, SGPL1, SGSM1, SGSM2, SH3GL2, SH3KBP1, SH3RF1, SIK3, SLC22A17, SLC25A53, SLC29A1, SLC29A4, SLC30A8, SLC35G2, SLC36A4, SLC37A4, SLC38A10, SLC38A4, SLC7A14, SLC7A2, SLC7A8, SLC8A2, SLC9A7, SMAP2, SMARCA1, SMARCA2, SMDT1, SMIM24, SMN1, SMOC1, SNAP25, SNED1, SNU13, SPC25, SPCS1, SPINT2, SPOCK3, SPTSSB, SRPK2, SSBP2, SSTR1, SSTR2, SSX2IP, ST18, ST8SIA1, ST8SIA3, STC2, STMN1, STMN2, STX11, STX16, STXBP6, SYNGR4, SYP, SYT4, SYT5, TBC1D30, TBC1D9, TBL1X, TCEAL2, TCEAL3, TCEAL5, TCTA, TCTN1, TENT5A, TENT5C, THEM6, THRB, TLCD4, TM4SF4, TMED3, TMEM147, TMEM14A, TMEM164, TMEM17, TMEM176A, TMEM176B, TMEM178B, TMEM205, TMEM236, TMEM258, TMEM260, TMEM59, TMEM60, TMEM80, TMEM9, TMX4, TOX3, TPD52, TRAK1, TRNP1, TSPAN2, TSPAN7, TTC8, TTR, TUBA1A, TUBA1B, TUNAR, TUSC3, TXNDC11, UBB, UBL5, UNC13A, UPB1, UQCR11, UQCRQ, USH1C, USP25, VAMP2, VCF2, VDR, VGF, VKORC1, VPS26B, VPS41, VSTM2L, VWA5B2, WDR59, WFS1, YIPF2, YIPF6, ZBTB41, ZDHHC14, ZKSCAN1, ZNF618, ZNRF1

Column: pone.0276942.s004.xlsx-beta-Gene
Genes (925): AACS, AARS1, ABAT, ABCA5, ABCC8, ABCG1, ABHD10, ABHD3, ABR, ABRACL, ACAT1, ACLY, ACVR1, ACVR1B, ACVR1C, ADCYAP1, ADH5, ADM, ADRA2A, AFF1, AFF4, AGTPBP1, AHCTF1, AKAP11, AKT3, AKTIP, ALCAM, ALDOC, ALG2, ALKBH5, AMPD2, ANKH, ANKMY2, ANKRD12, ANKRD65, ANO5, ANP32B, ANP32E, AP1AR, AP3B1, APC, APPL1, APPL2, ARFGEF2, ARG2, ARHGAP35, ARHGAP5, ARHGEF3, ARHGEF9, ARL4D, ARL6IP5, ARL8B, ARLN, ARMCX3, ARPP19, ASAP1, ASH1L, ATF6, ATG3, ATP1B2, ATP2A3, ATP6V0A1, ATP6V0E2, ATP6V1A, ATP6V1B2, ATP6V1C1, ATP6V1D, ATP6V1E1, ATP6V1G1, ATP8A1, ATRNL1, ATRX, ATXN2, AZI2, BAG3, BBS2, BBX, BCL2L2, BCL9, BEX1, BEX2, BEX4, BHLHE41, BLOC1S2, BMP5, BNIP3, BNIP3L, BRD10, BRD7, BRI3, BTBD1, BTBD3, BTBD8, BTF3L4, BTG3, C12orf76, C14orf132, C15orf61, C1D, C21orf91, C2CD5, C2orf69, CABP7, CACNA1D, CACNA1H, CACNA2D1, CACYBP, CADM1, CADPS, CAMK2N1, CAMLG, CANX, CAPN13, CAPN7, CASC3, CASR, CBX4, CBX7, CCNI, CCSER2, CCT4, CD200, CDC37L1, CDC42BPA, CDC42EP3, CDC5L, CDCP1, CDIP1, CDK5R1, CDK6, CDKN1A, CDKN1C, CDV3, CEBPG, CELF4, CENPC, CERK, CFAP36, CFAP68, CFL2, CHD7, CHD9, CHL1, CHN1, CIRBP, CISD2, CLASP2, CLCN3, CLCN4, CLGN, CLIP1, CLIP4, CLTA, CLTC, CMTM8, CNBP, CNP, CNRIP1, COBLL1, COMMD9, COPRS, COPS2, COPS7A, COX7A2L, CPD, CPEB4, CRACD, CREB3L2, CREBL2, CREBRF, CRMP1, CSDE1, CYFIP2, CYP2U1, CYYR1, DARS1, DBI, DDIT3, DDR1, DDX24, DDX3Y, DENND5B, DGKD, DGKE, DHRS2, DHRS7, DICER1, DIP2C, DLGAP4, DLK1, DMXL2, DNAH5, DNAJB1, DNAJB9, DNAJC12, DNAJC3, DNAJC6, DOCK10, DPP6, DPYSL2, DSP, DST, DSTYK, DTX3, DYNC1H1, DYNLT3, ECPAS, EDARADD, EDN3, EEF2, EFNA5, EFR3A, EIF1B, EIF3E, EIF3H, EIF4A2, EIF4B, EIF4G3, ELAVL4, ELMO1, ELMO2, ELP4, EML6, ENDOD1, ENO1, ENO2, ENPP5, ENTPD3, EPB41L1, EPB41L3, EPM2AIP1, EPRS1, ERICH5, ERO1B, ERRFI1, ESD, ETNK1, EXOC2, EXOC5, EXPH5, FAM107A, FAM135A, FAM174B, FAM219A, FAM222A, FAM8A1, FASN, FBXL16, FBXL17, FBXO17, FBXO33, FBXO7, FFAR4, FGF9, FKBP4, FKBP5, FLOT1, FMN2, FNIP1, FNIP2, FOXA2, FOXJ3, FOXN3, FOXO1, FRA10AC1, FTH1, FTL, FXR1, FYN, FYTTD1, G3BP1, G3BP2, G6PC2, GABARAP, GABARAPL2, GAD2, GCC2, GDA, GDAP1, GEM, GFPT1, GHITM, GIGYF2, GLCCI1, GLIS2, GLIS3, GLT8D2, GNA13, GNAO1, GNAS, GNG4, GNG7, GNPDA1, GOLGA4, GOLGA8A, GOLGB1, GPM6A, GPR158, GPRASP1, GPSM1, GREM1, GREM2, GRIA4, GRPEL2, GSE1, GSN, GTF3C1, GYG1, HABP4, HACD3, HADH, HAPSTR1, HAX1, HCFC2, HDAC9, HECTD1, HECTD4, HERPUD1, HIVEP2, HLF, HLTF, HMGCLL1, HNRNPC, HOOK1, HOPX, HPS4, HS6ST1, HSP90AA1, HSP90AB1, HSPA13, HSPA1A, HSPA1B, HSPA4L, HSPA8, HSPA9, HSPD1, HSPH1, HUWE1, IAPP, ID1, ID4, IER3, IGBP1, IGF1R, IGSF1, IGSF11, IL17RB, IL6R, INA, ING2, INPP5F, INS, INSIG1, INSM1, IPO7, IQSEC1, IRF2BP2, IRS2, ISCU, ISOC1, ITPR3, JAZF1, JKAMP, JUND, KAT2B, KAT6B, KATNAL1, KCMF1, KCNG3, KCNH2, KCNJ11, KCNK16, KCNK17, KCNK3, KCNMA1, KCTD13, KDM3A, KDM7A, KIDINS220, KIF13A, KIF1A, KIF21A, KIF3A, KIF3B, KIF5B, KIF5C, KLF10, KLF13, KLHDC10, KLHDC8A, KLHL12, KLHL2, KLHL42, KMT2C, KTN1, LARP1, LDOC1, LETMD1, LMAN1, LMO2, LNPK, LONRF2, LPIN1, LRPPRC, LRRTM3, LTAP1, LYSMD2, LYST, MADD, MAFA, MAFB, MAFG, MAN1A2, MAN1C1, MAN2A2, MAP1A, MAP1B, MAP1LC3A, MAP2, MAP3K2, MAP6, MAPRE1, MAPRE2, MAPT, MARK1, MAST4, MATR3, MBD1, MBP, MCC, MCUB, MDM2, ME1, MEGF9, MEIS2, METTL5, MGAT4A, MIA3, MIS18BP1, MKRN2, MLXIPL, MNX1, MPHOSPH8, MPP1, MRPL34, MRPL49, MRPS18B, MSANTD4, MT1F, MT1X, MT2A, MTERF2, MTERF4, MTMR6, MTSS1, MTSS2, MTURN, MTUS2, MXI1, MXRA7, MYCBP2, MYH14, MYO1D, MYO3A, MYO5A, NANOS1, NAP1L1, NAP1L2, NAP1L5, NAPA, NAV2, NBEA, NCKAP1, NCOA3, NCOA4, NCOR2, NDFIP1, NDRG1, NEBL, NECTIN3, NEFM, NEO1, NEU1, NEUROD1, NEXMIF, NFASC, NFE2L1, NFIC, NGRN, NIN, NISCH, NKX2-2, NMNAT2, NMRK1, NPR2, NPTX2, NR0B1, NR1D2, NR3C1, NRCAM, NRDC, NSG1, NUCKS1, NUS1, OCIAD1, OLA1, OLFM1, ORC3, OSBPL8, OSTM1, OTULINL, P2RY1, PAFAH1B1, PAIP2, PALM2AKAP2, PAN2, PAPSS2, PARVB, PATL1, PCDH7, PCGF5, PCLO, PCM1, PCMT1, PCSK1, PDE4DIP, PDE8B, PDX1, PDZD2, PDZD8, PDZRN3, PEBP1, PEG3, PELI1, PEPD, PER3, PERP, PFKFB2, PFN2, PGK1, PGRMC2, PHACTR2, PHC2, PHF1, PI4KA, PIGA, PIK3C2A, PIKFYVE, PIM3, PIP4P2, PIPOX, PIR, PITHD1, PJA2, PKIB, PKP2, PLAGL1, PLCB1, PLCB4, PLCL2, PLCXD3, PLEKHA6, PLOD2, PNMA1, PNMA2, PNMA8A, PPID, PPL, PPM1A, PPM1E, PPP1R1A, PPP1R2, PPP2CB, PPT1, PRDM4, PREPL, PRKACB, PRKAG2, PRKAR2B, PRKCH, PRMT2, PRNP, PRPF8, PRPS1, PRRC2B, PRSS23, PRUNE2, PRXL2A, PSAP, PSD3, PSIP1, PSMB1, PSMC6, PSMD1, PTAR1, PTBP3, PTCH1, PTEN, PTGES3, PTPN1, PTPN11, PTPN3, PTPRJ, PTPRN, PURA, PURB, RAB11FIP1, RAB11FIP5, RAB12, RAB15, RAB22A, RAB29, RAB39B, RAB3B, RAB3GAP1, RAB3IP, RAB5A, RABEP1, RABGGTB, RAD17, RAD50, RALGPS1, RANBP2, RAP1GAP2, RAPH1, RASA4, RASD1, RASGRF1, RASGRP1, RASSF6, RBBP8, RBP4, RCAN2, RCAN3, RCBTB2, RCOR3, REPIN1, RERE, RETREG2, RGL1, RGS16, RHEB, RHOQ, RIMKLA, RMND5A, RNF13, RNF130, RNF157, RNF187, RNF19B, RNF2, RNF6, RNMT, ROBO1, ROBO2, ROCK1, ROR1, RORA, RPA2, RPH3AL, RPL17, RPL3, RPL31, RPL36AL, RPL4, RPL5, RPL7A, RPS23, RPS3, RPS4X, RRAGA, RRAGC, RRAGD, RRM2B, RRN3, RTCB, RTN4, RUFY3, RUNX1T1, SAMD3, SBDS, SBNO1, SC5D, SCAPER, SCD, SCD5, SCG3, SCGN, SCN1B, SEC11C, SEC63, SELENOW, SEMA5A, SEMA6D, SERINC1, SERPINB4, SESN1, SETBP1, SETD3, SETD7, SGMS2, SH3GL2, SHISAL1, SHISAL2B, SHOC2, SHTN1, SIPA1L2, SIX2, SIX3, SKIC3, SLAIN2, SLC11A2, SLC16A9, SLC18A2, SLC1A4, SLC25A34, SLC25A36, SLC25A4, SLC29A1, SLC2A1, SLC2A13, SLC2A2, SLC30A8, SLC39A14, SLC4A10, SLC4A7, SLC6A17, SLC6A6, SLC7A1, SLK, SMAD7, SMAD9, SMIM29, SNAP91, SNX29, SNX9, SOBP, SOCS2, SOCS7, SORL1, SPECC1L, SPEG, SPIN1, SPIRE1, SPOPL, SPRYD3, SQSTM1, SRD5A1, SREBF1, SRPRA, SRXN1, ST13, ST18, ST3GAL5, ST8SIA3, STAG2, STMN2, STMN3, STX1A, STX3, STXBP1, STXBP5, SUCO, SUMO3, SURF2, SURF4, SUSD4, SUSD6, SV2A, SVIP, SYBU, SYNE2, SYNM, SYT11, SYT13, SYT4, SYT7, TAB2, TAF9, TAGLN3, TANC2, TAOK1, TBC1D24, TBC1D4, TBC1D9B, TBCC, TBL1XR1, TCAF1, TCAF2, TCEA1, TERF2, TERF2IP, TFCP2L1, TGFBR3, TGOLN2, THAP5, THAP6, THBD, TIAM1, TIMP2, TLE5, TMCC3, TMED6, TMEM109, TMEM126B, TMEM132B, TMEM150C, TMEM167A, TMEM181, TMEM33, TMEM37, TMEM38B, TMEM64, TMEM65, TMOD1, TMOD2, TNFRSF11A, TNKS2, TNS1, TOGARAM1, TOMM20, TOMM34, TOMM70, TOR1AIP1, TPD52, TPM3, TPP1, TPRG1L, TRAPPC8, TRIB3, TRIM2, TRIM23, TRIM37, TRIM9, TRIP11, TRIQK, TRMT112, TSHZ1, TSHZ3, TSPAN1, TSPAN13, TSPAN7, TSPYL1, TSPYL2, TSPYL5, TTC3, TTC7B, TTLL7, TUBA4A, TUBB2B, TUNAR, TXNL1, TXNRD1, U2SURP, UBC, UBE2QL1, UBE3C, UBL3, UBN1, UBQLN1, UBQLN2, UBXN1, UBXN4, UCHL1, UCHL5, UHMK1, UNC79, UNC80, USF3, USP1, USP12, USP34, USP48, USP51, USP9X, UTRN, VAMP2, VAPB, VAT1L, VEGFA, VEGFB, VLDLR, VOPP1, VPS13C, VPS35, VPS37A, VWDE, WAC, WARS1, WDR17, WDR33, WDR7, WFS1, WHAMM, WLS, WNT4, WSB2, WSCD2, XPC, XPOT, YME1L1, YWHAG, ZBED11, ZBTB33, ZBTB38, ZBTB4, ZC3H6, ZCCHC14, ZCRB1, ZHX3, ZMAT3, ZMIZ1, ZMYND11, ZNF106, ZNF277, ZNF292, ZNF318, ZNF331, ZNF395, ZNF483, ZNF652, ZNF746, ZNF770, ZNF91, ZZZ3

Column: pone.0276942.s004.xlsx-delta-Gene
Genes (244): ABCC5, ABCC9, ABHD16A, ABI3BP, ACSL1, ACVR1B, ADGRL2, ADGRV1, AHI1, AKAP12, AMIGO2, AMPH, ANK3, APOBEC2, AQP3, ARFGEF3, ARL4D, BAALC, BAMBI, BCHE, BEX1, BEX2, BEX4, BHLHE41, BTG2, BTG3, C14orf132, CABP7, CADM1, CADPS, CALB1, CALCB, CAMK2B, CASR, CBLN4, CD9, CDHR3, CDK14, CDKN2A, CELF4, CEP41, CHN2, CPE, CREM, CXXC4, CYFIP2, DHRS2, DIRAS3, DNAJB9, DNAJC12, DNAJC6, DPYSL3, DUSP26, DUSP6, DYNC2H1, EDN3, EEIG1, EGR1, EHF, ELAVL4, EPHX2, ERBB4, ERICH3, ETV1, EXOC6, EYS, F5, FAM167A, FANCF, FBXL16, FFAR4, FGF12, FGF14, FHOD3, FOS, FOXP2, FRZB, FTO, FXYD6, GABRA1, GABRB3, GABRG2, GAD2, GAL, GCH1, GHSR, GPAT4, HADH, HAP1, HEPACAM2, HHEX, HID1, HMGCLL1, HMOX1, HPN, HSPA6, HTATSF1, ICA1L, IDS, IER2, INPP5F, INSM1, IRS2, ISL1, ITM2C, JAM3, KCNB2, KCNH2, KCNIP1, KCNJ2, KCNJ8, KCNT2, KCTD8, KRT10, LCORL, LEPR, LMO2, LOC728392, LONRF2, LPIN1, LRCH2, LRFN5, LRRC42, MAGEL2, MAP1B, MAP2, MAP6, MAP9, MBNL2, MCC, MDFIC, MEST, MLPH, MRAP2, MS4A8, MTURN, NAP1L3, NBEA, NCAM1, NDRG4, NECTIN3, NOL4, NPHP4, NSG1, NUAK1, NUDT9, OXCT1, PAIP2B, PAK3, PAM, PARVB, PBX3, PCK1, PCLO, PCP4, PCSK1, PCSK1N, PDE2A, PDLIM4, PDZRN3, PEG10, PEG3, PHGR1, PIPOX, PJA2, PKDCC, PKIB, PLEKHB1, PLXNA2, PNMA1, PNMA2, PNMA8A, PNRC2, PON3, POU3F1, PPP4R4, PREPL, PRG4, PRKACB, PROX1, PRSS23, PSIP1, PTPRN, QDPR, RAB3D, RADX, RBP4, RCAN3, RGS2, RHOBTB3, RIPPLY3, RUFY3, RUNDC3A, RUNX1T1, SAMD5, SCRN1, SEC11C, SESN3, SETBP1, SLC17A6, SLC2A13, SLC38A1, SLC4A8, SLC6A17, SLC7A5, SNAP25, SORL1, SST, SSTR1, ST3GAL1, ST8SIA3, ST8SIA4, STAU2, STXBP5L, SYNE2, SYT1, SYT4, TANC2, TBC1D24, TCEAL2, TCEAL3, TCEAL5, TCEAL6, TENM2, TENM3, THSD7A, TLE2, TMEM132D, TMEM200A, TMOD1, TPD52, TPPP3, TSHZ2, TTC3, UBE2QL1, UCHL1, UCP2, UNC5B, UNC80, VAT1L, VWA5A, WHRN, ZKSCAN1, ZMAT1

Column: pone.0276942.s004.xlsx-pp-Gene
Genes (146): ABCA5, ABCB1, ABCC8, ABCC9, ACSL6, ADGRL2, AK4, AKAP12, AMOTL1, APLP1, APOBEC2, AQP3, ARX, ATP8A1, BMERB1, BMF, BTG2, C1GALT1, CABP7, CACNA1A, CACNA1H, CALB1, CALY, CAMK2N1, CARD11, CARTPT, CDKN1A, CEP126, CHD5, CHN2, CHRM3, CSGALNACT1, CTTNBP2, CXXC4, DDC, DDR1, DEPTOR, DIRAS3, DPYSL3, EGR1, EGR2, EGR3, EHF, ENTPD2, EPCIP, ETV1, FABP5, FEV, FGB, FGD4, FGFR1, FOS, FOXP2, GAD2, GLT8D2, GNAS, GRIA3, H1-10, H2BC21, IBA57, ID1, ID2, ID4, IDS, IL17RB, INA, INPP5F, ISL1, ITM2C, KCNG1, KCNJ3, KCNJ8, KCNMB2, KIAA0319, L1TD1, LDLRAP1, LMO3, MAB21L3, MAF, MAP2, MDFIC, MEIS1, MEIS2, METTL21A, NEURL1, NEUROD1, NKX2-2, NPHP4, NR0B1, NR4A1, NR4A2, PAM, PAX6, PCDH17, PCDH8, PCDH9, PCLO, PCSK1N, PDK3, PEG10, PGR, PLEKHB1, PLPPR4, PON3, PPY, PRKACB, PTGFR, PTP4A3, PXK, RASD1, REV3L, RFX1, RHOBTB3, SAMD5, SCG2, SCGB2A1, SDK1, SEMA3E, SERPINA1, SERTM1, SGSM1, SHISAL2B, SLC40A1, SLC6A4, SLITRK6, SPC25, SPOCK1, SREK1, STMN2, STX11, SYNPO2, TENM2, THSD7A, TMEM45B, TMEM47, TMOD1, TONSL, TOX, TOX3, TRMT9B, TUBB2A, VWA5B2, YPEL2, ZNF503, ZNF608, ZXDC

Column: pone.0276942.s004.xlsx-epsilon-Gene
Genes (43): ACSL1, AGT, ANXA13, ARX, ASAH1, ASGR1, BMP7, CDKN2A, CLU, DEFB1, DIRAS3, EBF1, FAXDC2, FFAR4, FGF14, FRZB, GHRL, HEPACAM2, KCNH2, NEDD9, NUAK1, PCSK1, PEG10, PHGR1, PIGK, PROX1, SAMD5, SEMA3E, SERPINA1, SERPINA10, SERPINB6, SPINK1, SPON2, SPTSSB, SUCNR1, SYNJ2, TM4SF4, TM4SF5, TMEM45B, TRNP1, VSTM2L, VTN, ZKSCAN1

Column: pone.0276942.s003.xlsx-DEGs_upregulated-Unnamed_0
Caption: that were downregulated and 126 that were upregulated in islets from subjects with T1D (**S1 File**)  Lists of differentially expressed genes and overrepresentation analysis results.Lists of the 347 DEGs that were downregulated, and the 126 DEGs that were upregulated in T1D, as well as the results from the overrepresentation analysis done with g:Profiler.(XLSX)  Click here for additional data file
Genes (123): A1CF, ABCA1, ABCC4, ABHD15, ABTB3, ADGRL2, ALDH1A1, ALPK1, AOX1, ARAP2, ARFGEF3, ARHGAP12, ARHGEF28, ARHGEF38, ARRDC4, ASPH, ATP2B4, BACH2, BCL11A, BCL9, BCOR, BOC, C2CD4B, CCDC141, CDO1, CIDEC, CNDP2, CPNE8, CTTNBP2, CYP2E1, DIP2B, DMD, DOP1B, DPP10, DPP4, EIF4B, ELF3, ERBB3, ETV6, EVA1A, FAM20C, FAP, FGF10, FIGN, FRMD4B, FUS, FXYD6, GAB1, GATA6, GLS, GPC6, H2AJ, IL1R1, IRF2BP2, IRS1, ITGB1, ITGB8, JADE3, JUNB, KCNC4, KCTD12, KLF15, KLF9, LMO4, MAOA, MAOB, MAP3K3, MAP3K5, MED13L, MRTFB, MYCL, MYO10, N4BP2, NRP1, NUCLEOLIN, PCDHB4, PDK3, PHIP, PIK3CA, PPP2R3A, PRRG4, PRUNE1, QDPR, RAF1, RBM42, RNF144A, RSPO3, RUNX1T1, SACK1B, SCN9A, SERINC5, SH3RF1, SLC38A1, SLC38A2, SLC40A1, SLITRK6, SMAD1, SOS1, SPATS2L, SSBP3, STAG2, STAT1, STK17A, STK32B, SVIL, SYDE2, SYNDIG1, TENT5A, TGFBR2, TLCD4, TLE3, TMEM236, TNFRSF1A, TNKS, TPD52L1, UNC93B1, USP27X, VEGFC, WEE1, YOD1, ZCCHC8, ZNF217, ZNF587B

Column: pone.0276942.s003.xlsx-DEGs_downregulated-Unnamed_0
Genes (331): ABCB6, ABHD10, ABRACL, ACP3, ADAMTS5, ADAMTSL1, ADCYAP1, ADGRG1, ADRM1, AIG1, AKR1A1, AKT1, ALCAM, ANKRD23, ANKRD6, ANO5, APOBEC2, ARHGAP18, ARHGEF10L, ARHGEF35, ARL16, ARL4C, ASB9, ASCC2, ASPNAT, ATG4A, ATP5MC1, ATP6V1A, B3GNT3, B4GALT2, B9D1, BAG3, BEND6, BHLHE41, BMP5, BOLA2B, C1QBP, C1QL1, C6orf89, CAB39L, CABLES1, CACNA1D, CALML4, CCDC88C, CCND1, CD22, CD38, CD81, CD9, CDCP1, CDH22, CDK14, CDK2AP1, CDK8, CDKN1A, CDKN1C, CHD8, CHST8, CIT, CNPY2, COLGALT2, COMP, CRLF1, CSNK1G1, CTNNA3, CTNND2, CXADR, CYP27A1, CYP2J2, CYP2U1, CYS1, DACH2, DAD1, DAPL1, DGKG, DHX16, DHX32, DKK4, DLK1, DMRTA1, DNAJB9, DNAJC19, DOCK10, DUSP7, DYNLRB1, DYNLT1, E2F3, ECM1, EDARADD, EDEM3, EDF1, EEF1A2, EEPD1, EIPR1, ELOB, EMC3, ENPP4, ENTPD3, ENY2, EPDR1, EPHA8, ERICH5, ETNK1, FAM171A1, FAM229B, FAM53B, FBXO21, FICD, FKBP11, FZD8, G6PC2, GABRA2, GADD45GIP1, GFPT1, GINS2, GLIS3, GLP1R, GLRA1, GNG7, GPD1, GPX3, GREB1, GSDME, GSN, GTF2H2C, GTF3A, GUCY1A2, H2AC25, HADH, HAPLN4, HHATL, HOPX, HPF1, HSD17B13, HUWE1, IAPP, IARS1, IER3, IGSF11, IL20RA, ING2, INS, INSYN1, ITGA10, ITPR3, JKAMP, KCNF1, KCNG3, KCNJ16, KIF26A, KLHL1, KXD1, L3MBTL4, LARGE2, LHX6, LMBRD2, LMNTD1, LOXL1, LPIN3, LRFN2, LRP5, LRRC10B, LRRC28, LRRTM3, LYRM2, MAB21L4, MAFA, MAP1B, MARCHF9, MBNL3, ME1, MGAT4A, MINAR1, MPC1, MRO, MRPL14, MTCL1, MYH14, MYO1D, MYOF, NCALD, NDUFA8, NDUFS5, NECTIN3, NEFM, NFE2L1, NPL, NPTX2, NRG3, NSMF, NTN1, NTNG2, NUDT11, NUDT16, NUDT18, OLFM1, OSTC, OSTF1, OXSM, P2RX5, P2RY1, PCDH7, PCDHGB7, PCSK9, PDCD10, PDE3A, PDSS2, PDX1, PEBP1, PEPD, PFKFB2, PIGA, PIR, PITPNC1, PITPNM1, PLA2G4A, PLCH2, PLD6, POLD4, POP5, PPM1E, PPP2CB, PREX1, PRR15L, PRUNE2, PSMA1, PSMA6, PSMC2, PTGFR, PTGS2, PTPRM, RAB33B, RANBP2, RAPH1, RASD1, RASSF6, RDH11, RGS16, RLIG1, RNF130, ROBO1, RPN2, RSPO1, RXRG, SC5D, SCD5, SCN1B, SCNM1, SEC61A1, SEC61B, SEPTIN5, SERGEF, SFTPA1, SGPP2, SIX2, SLC17A6, SLC18A2, SLC1A4, SLC27A2, SLC2A13, SLC33A1, SLC39A7, SLC45A3, SLC4A7, SLC6A17, SLCO1A2, SLCO5A1, SNRPG, SORL1, SORT1, SPIDR, SPR, SPTBN2, SRD5A1, SSPN, SSR1, ST6GAL1, ST8SIA5, STMP1, SULF2, SWT1, SYNE2, SYT16, TAF13, TBC1D22A, TCAF2, TEC, TFCP2L1, TFF3, TGFB1, TGFBR3, THBD, TIMP2, TLE1, TM6SF2, TMCO1, TMEM108, TMEM123, TMEM150C, TMEM167A, TMEM268, TMEM64, TNFAIP8, TNFRSF11A, TNS1, TSHZ3, TSPAN1, TSPAN13, TTC8, TUBA1C, TUBB2A, TUBB2B, TXNL4A, UBTD1, UCHL1, UFD1, UNC5A, USP38, VAV2, VAV3, WARS1, WLS, WSCD2, YIPF5, YPEL1, YWHAG, ZBED3, ZNF284, ZNF385D, ZNF407, ZNF547
